Source: Rummagene, which extracts columns of genes from supplementary tables. Genes are given as human symbols even where the study used another organism, and not in the table's order.

Genes (15): BCL11B CXCL14 HAPLN1 ITIH5 LRRC17 MATN2 MED12L NRK PDE5A RASEF RASGRP1 RGS4 RYR3 SH2D1B SMPD3
Column: 41598_2023_Article_36117.nxml--Gene_symbol
Caption: Based on the GSE**1**  Potential miRNAs of the 15 key DEGs in the yellow moduleITIH5HAPLN1NRKCXCL14RYR3BCL11BRGS4LRRC17MATN2RASGRP1RASEFSMPD3MED12LSH2D1BPDE5A

Paper: PMC10238547
